Paper: PMC7834214
Source: Rummagene, which extracts columns of genes from supplementary tables. Genes are given as human symbols even where the study used another organism, and not in the table's order.

Column: main.nxml--Genes
Caption: combination of both the treatment regime about 43 genes were filtered out against SARS–CoV–2 (**Table 1**)  Combined common gene list of compounds and diseaseACEANPEPATP1A1BADBCL2BCL2L1CASP3CASP6CASP8CCR1CCR3CDK4CSNK2A2CTSBCTSLCXCR3DPP4EGFREIF4EF10GAPDHHPGDSHSP90B1ITGA5ITGB1JAK1LCKMAPK14MAPK8NOS2NOS3PARP1PIK3CAPIK3CBPIK3CDPIK3CGPPARGPRKCAPRKCBPRKCEPRKCQPTGS1PTGS2
Genes (43): GAPDH, CDK4, CSNK2A2, PTGS1, HPGDS, PIK3CD, MAPK14, CASP6, CXCR3, CCR1, MAPK8, HSP90B1, CTSL, ITGA5, LCK, PIK3CA, CASP3, PIK3CG, ATP1A1, ITGB1, DPP4, ANPEP, JAK1, BAD, PRKCA, BCL2, PPARG, BCL2L1, ACE, CASP8, EGFR, PARP1, PRKCE, EIF4E, PRKCQ, NOS2, PIK3CB, PTGS2, NOS3, CTSB, CCR3, PRKCB, F10

Column: mmc1.xlsx-Sheet1-node1
Caption: Multimedia component 1
Genes (39): PIK3CA, PARP1, ACE, MAPK14, PIK3CG, HSP90B1, BCL2L1, MAPK8, NOS2, CTSB, CASP3, CXCR3, CTSL, HPGDS, BAD, EIF4E, PTGS1, ITGA5, EGFR, DPP4, PIK3CB, CCR3, JAK1, PRKCE, ANPEP, PTGS2, NOS3, LCK, PRKCA, ATP1A1, PIK3CD, ITGB1, CASP8, CSNK2A2, PPARG, BCL2, CDK4, CCR1, PRKCB

Column: mmc1.xlsx-Sheet1-node2
Caption: Multimedia component 1
Genes (39): PPARG, PIK3CA, CCR1, NOS3, JAK1, PRKCQ, ITGB1, PIK3CD, PTGS1, PRKCA, ITGA5, PIK3CB, PRKCE, BCL2, PARP1, PTGS2, EGFR, MAPK8, HSP90B1, CSNK2A2, CASP6, HPGDS, BAD, ANPEP, CTSL, DPP4, CXCR3, CDK4, CASP8, MAPK14, NOS2, PRKCB, CTSB, ACE, BCL2L1, CASP3, LCK, PIK3CG, GAPDH
